Paper: PMC7693620
Gene lists read by software from the paper's tables and supplementary files (Rummagene). Names were converted to human gene symbols, whatever the organism studied; row order is not kept.

Column: viruses-12-01250.nxml--miR-BF1-3p
Caption: 2.5, potential target genes for BF2-5p miRNA had scores between 100–95 out of 100 (**Table 1**)  In silico prediction of bovine target gene potentially affected by BFV miRNAs miR-BF1-5p, miR-BF1–3p, and miR-BF2-5p using the miRNA target site prediction tools “miRanda–mirSVR” and “TargetScan”Gene SymbolANKRD17Bif1 (SH3GLB1)AFAPAK3FLRT3ARL6IP1ADAMTSL3PTERBTBD7MON2UTRNGABRA1DGKICTDSPL2TTC26ITPKCBMP2KSLC7A1DPY19L4ZMYM2
Genes (20): RGPD8 GCC2 LYPD1 ZNF701 PAQR8 PPP1R13B NCCRP1 ATCAY RGPD6 RAD23A ZMYND11 DUSP4 GAPVD1 BCKDHB MKI67 OOSP2 ANKRD26 BCL7A RGPD5 HR

Column: viruses-12-01250.nxml--Unnamed_4
Genes (20): SNX18 STARD13 ERMP1 COL4A1 PRKCI CDK19 ABL2 BRWD1 SUN1 TMEM135 PPP2CA SEL1L UBE2G1 ELOVL4 ZFP62 FAM234B PHF20 DUSP6 USP38 PI4K2B

Column: viruses-12-01250.nxml--Unnamed_6
Genes (19): ITPKC DPY19L4 SLC7A1 MON2 DGKI ADAMTSL3 UTRN CTDSPL2 PTER ZMYM2 GABRA1 BTBD7 FLRT3 ANKRD17 BMP2K ARL6IP1 IFT56 AFAP1 AK3
